Gene lists read by software from the paper's tables and supplementary files (Rummagene). Names were converted to human gene symbols, whatever the organism studied; row order is not kept.

Genes (10): ADAM8, AKT1, CAMP, CUX1, GSE1, PBX1, PDE8B, RASIP1, VCAN, ZC3H7A
Column: v1.xml-Table_3-Illumina_annotated_gene

Paper: PMC8595870
